Paper: PMC8086397
Gene lists read by software from the paper's tables and supplementary files (Rummagene). Names were converted to human gene symbols, whatever the organism studied; row order is not kept.

Column: S1462399421000053sup001.docx-0-Target
Caption: click here to view supplementary material
Genes (26): CD70 IL7 CXCL8 ENTPD1 LAG3 KLRC1 TNFRSF4 CD80 CD40LG IL10 IL6R CD40 TNFRSF9 RPS15 CCL21 NT5E IL2 CSF1R CTLA4 ICAM1 HAVCR2 CD58 IL13 CD274 IL4 FLT3
